Paper: PMC8702808
Source: Rummagene, which extracts columns of genes from supplementary tables. Genes are given as human symbols even where the study used another organism, and not in the table's order.

Column: Data_Sheet_1.XLSX-Table_S1-Unnamed_7
Caption: adjusted p < 0.05, and detailed expression data with gene symbols are listed in **Supplementary Tables S1–S3**  Click here for additional data file
Genes (429): AARS1, ABCC5, ABHD5, ABTB1, ACOX1, ACSL1, ADA, ADCY4, ADGRE3, ADGRG1, ADGRG3, ADGRG5, AGTRAP, ALOX5, ALOX5AP, ANPEP, ANXA3, APAF1, APMAP, APOL3, AQP9, ARFIP1, ARG1, ATG16L2, ATP5MC1, ATP6V0A1, ATP6V0B, ATP6V0E2, B4GALT5, BANF1, BASP1, BCAS4, BCL11B, BCL3, BCL6, BEST1, BIN1, BMX, BOLA2, BPI, BRI3, BST1, C19orf12, C3orf62, C5AR1, CA4, CBL, CCL5, CCND2, CD160, CD2, CD244, CD247, CD3D, CD3E, CD3G, CD52, CD55, CD58, CD6, CD8A, CD93, CDA, CDC25B, CDK5R1, CEACAM1, CEACAM4, CEBPB, CEBPD, CELF2, CEP19, CFAP44, CHST13, CHST15, CHSY1, CKAP4, CLC, CLDN9, CLEC4D, CLEC4E, CMTM2, CPD, CR1, CREB5, CRISPLD2, CSF2RA, CSF3R, CSGALNACT2, CSNK1D, CSTA, CXCL16, CXCR2, CYB5R4, CYFIP2, CYP4F3, CYSTM1, DAAM2, DAPK2, DDX24, DENND2D, DENND3, DGAT2, DUSP1, DUSP5, DYRK2, DYSF, E2F3, ECHDC2, ECHDC3, EIF4E3, ELF2, ELL, ENTPD1, EOMES, ERBB2, ERGIC1, EVL, EZR, F5, FAR2, FBXL13, FCAR, FCGR2A, FCRL3, FCRL6, FEZ1, FKBP11, FKBP5, FLT3LG, FOS, FPR1, FPR2, FRAT1, FTH1, GAB2, GCA, GIMAP5, GNLY, GPAT3, GPR141, GPR160, GPR18, GRAP, GZMA, GZMH, GZMK, GZMM, H2AC18, H2AC20, H2AC6, H2BC21, H2BC5, H3C4, H4C8, HAL, HCST, HDAC4, HECW2, HIP1, HK3, HMGB2, HSD17B11, HSDL2, HSP90B1, HYCC2, IFNGR2, IFRD1, IGF2R, IKBIP, IL17RA, IL18R1, IL18RAP, IL1R2, IL2RB, IL32, IL6R, INKA2, IRAK3, IRF2BPL, IRS2, ITGAM, ITGB7, ITM2A, ITM2C, ITPRIP, JUNB, KCNJ15, KDM6B, KIAA0319L, KIF1B, KLHL2, KLHL8, KLRB1, KLRG1, KYNU, LAMP2, LAT, LAT2, LAX1, LBR, LFNG, LILRA2, LILRA5, LILRB3, LIME1, LMNB1, LPAR2, LRFN3, LRG1, LRP10, LRP3, LRRK2, LTB4R, LY9, MAEA, MAN2A2, MANSC1, MAP4K1, MAP4K4, MAPK14, MATK, MBOAT1, MBOAT7, MCEMP1, MCL1, MCM3, MCOLN2, MCTP2, MEFV, MEGF9, MFN2, MGAM, MILR1, MME, MMP25, MMP9, MPZL2, MSRA, MSRB1, MSRB2, MTARC1, MTHFS, MTMR3, MTX1, MXD1, MYADM, MYBPH, NACC2, NADK, NAMPT, NCALD, NCF1, NCF2, NCF4, NCR3, NDEL1, NDST1, NECAB2, NFIL3, NKG7, NLRP12, NPL, NRBF2, NSFL1C, NT5C2, NTNG2, NUMB, OCIAD2, OGFRL1, OLIG2, OPLAH, OSBPL1A, OSBPL2, OSCAR, OSGIN2, OSM, OTX1, PADI4, PANX2, PAXX, PCED1B, PCNX1, PDLIM7, PEAK3, PELI1, PELI2, PFKFB2, PFKFB3, PFKFB4, PGD, PGLYRP1, PHACTR1, PHC2, PIEZO1, PILRA, PIP4P2, PISD, PLAAT4, PLAUR, PLEKHF1, PLOD1, PLPPR2, PLXDC2, PLXNC1, POLR2J2, PPP1R15A, PPP2R2B, PPP4R1, PREX1, PRF1, PROK2, PTAFR, PTEN, PTPN4, PTPRCAP, PTTG1, PYGL, PYHIN1, QPCT, QSOX1, RAB24, RAB27A, RAB5IF, RAF1, RASGRP4, RASSF2, RBP7, REPS2, RESF1, RGL4, RGS2, RHOC, RNASEL, RNF13, RNF130, RNF144B, RNF149, ROPN1L, RPGRIP1, RPL36, RPS13, RPS28, RPS4X, RRAGD, RTN3, RUBCNL, RUNX3, S100A12, S1PR5, SAMD3, SAP30, SBK1, SBNO2, SDAD1, SDCBP, SERPINA1, SH3BP5L, SIGLEC5, SIPA1L2, SIRPA, SKAP1, SKAP2, SLA, SLC11A1, SLC16A3, SLC19A1, SLC22A15, SLC22A4, SLC26A8, SLC2A3, SLC37A3, SLC40A1, SLC49A4, SLC9A8, SNN, SORL1, SPI1, SRGN, SRPK1, ST6GALNAC2, STAT4, STEAP4, STK17B, STX3, SULF2, SULT1A2, SULT1A4, SVIL, TBC1D14, TCN1, TGFA, TGFBR3, TGM3, THOC3, TIMP2, TLE5, TLR2, TLR4, TLR8, TM6SF1, TMCC3, TMEM121B, TMEM71, TMEM91, TMX4, TP53I11, TREM1, TRIB1, TSC22D3, TSEN34, TUBB, TXN, UBE2B, UBN1, UBTD1, USP10, VASP, VMP1, VNN2, VSIR, WLS, XBP1, ZAP70, ZDHHC18, ZMYND15, ZNF281, ZNF337, ZNF438, ZNF467

Column: Data_Sheet_1.XLSX-Table_S2-Unnamed_7
Caption: adjusted p < 0.05, and detailed expression data with gene symbols are listed in **Supplementary Tables S1–S3**  Click here for additional data file
Genes (448): ABCG1, ABHD2, ABHD5, ABTB1, ACOX1, ACSL1, ACSL4, ACTN1, ADA, ADAM19, ADCY4, ADGRE3, ADGRG1, ADGRG3, ADGRG5, ADM, ADORA3, AHNAK, AIM2, ALOX5, ALOX5AP, ALPL, ANPEP, ANXA3, APMAP, AQP9, ARG1, ARHGAP19, ARHGEF3, ARID3A, ATG16L2, ATP5MC2, B4GALT5, BASP1, BAZ1A, BAZ2B, BCL11B, BCL3, BCL6, BEST1, BMX, BOLA2, BPI, BST1, BTNL3, C12orf57, C1RL, CA4, CAMKK2, CAMP, CCL4L1, CCL5, CD160, CD2, CD247, CD3G, CD55, CD6, CD7, CD74, CD81, CD8A, CD93, CD96, CDA, CDC25B, CDK5R1, CEACAM3, CEACAM4, CEACAM8, CEBPB, CEBPD, CEP19, CFLAR, CHST15, CHSY1, CKAP4, CLC, CLEC4D, CLEC4E, CLEC7A, CMTM2, COX7C, CPD, CR1, CREB5, CRIP1, CRISPLD2, CSF1R, CSF2RA, CSF3R, CSNK1D, CSRNP1, CTBS, CTSW, CUTA, CX3CR1, CXCL16, CXCR2, CYB5R4, CYP4F3, CYSTM1, DAPK2, DDB1, DENND3, DHRS9, DHX34, DNMT1, DNTTIP1, DOCK10, DOCK5, DPEP3, DUSP1, DYSF, E2F3, ECHDC3, EEF1B2, EIF2AK2, ELAPOR1, ENTPD1, EOMES, ERGIC1, ESYT1, ETS1, EVL, EXTL3, EZR, F5, FAM53C, FASN, FBXL13, FCER1A, FCGR2A, FCMR, FCRL3, FKBP5, FPR1, FPR2, FRAT1, FRAT2, FUT7, GAB2, GABARAPL1, GCA, GIMAP5, GIMAP7, GK, GNLY, GPAT3, GPR160, GPR183, GSTP1, GZMA, GZMH, GZMK, GZMM, H2AC18, H2AC20, H2BC5, HCST, HECW2, HINT1, HLA-DMA, HLA-DMB, HLA-DPA1, HLA-DQA1, HLA-DRA, HLA-DRB4, HMGB2, HSDL2, HSPA6, HSPE1, ICAM2, IFITM2, IFNAR1, IFRD1, IGF2R, IL13RA1, IL17RA, IL18R1, IL18RAP, IL1R2, IL1RN, IL2RB, IL32, IL7R, IMP3, IRAG1, IRAK3, IRS2, ITGA2B, ITGAM, ITGB1, ITGB7, ITK, ITPRIP, IVNS1ABP, KBTBD7, KCNJ15, KCNJ2, KIAA0319L, KIF1B, KLF12, KLF6, KLHL2, KLHL21, KLHL8, KLRB1, KLRD1, KLRG1, KLRK1, LAG3, LAMP2, LFNG, LGALS2, LILRA2, LILRA5, LILRB3, LIPA, LPAR2, LRG1, LRP10, LTB4R, LY96, MAN2A2, MANSC1, MAP3K2, MAP4K1, MAP4K4, MAST3, MBD6, MBOAT7, MCEMP1, MGAM, MGRN1, MKNK1, MME, MMP25, MMP9, MOSPD2, MPZL1, MS4A7, MSL3, MSRB1, MSRB2, MTARC1, MTHFS, MTMR3, MTX1, MXD1, MXD3, MYO1F, NADK, NAMPT, NARF, NBEAL2, NCF2, NCF4, NCR3, NDEL1, NDUFB2, NDUFS8, NFIL3, NIBAN1, NKG7, NLRP12, NLRX1, NME2, NOD2, NPM1, NQO2, NRBF2, NSA2, NTNG2, OCIAD2, OPLAH, ORM1, OSBPL2, OSCAR, OSM, P2RX1, PACSIN2, PADI4, PANX2, PAXX, PCED1B, PCNX1, PDLIM7, PELI1, PFKFB2, PFKFB3, PFKFB4, PGD, PGLYRP1, PHC2, PIEZO1, PILRA, PISD, PLAAT4, PLAC8, PLAUR, PLEKHF1, PLPPR2, PLXDC2, PPP2R2B, PPP4R1, PRDX1, PREX1, PRF1, PRICKLE4, PRKCH, PRKDC, PROK2, PSME2, PSTPIP2, PTEN, PTPN4, PTPRCAP, PYGL, QPCT, QTGAL, RAB24, RALB, RALGDS, RASSF2, RBP7, REPS2, RESF1, RFLNB, RFTN1, RGCC, RGL4, RGS2, RNASE6, RNF130, RNF144B, RNF149, RNF24, ROPN1L, RPL13, RPL13A, RPL18, RPL35, RPL36, RPL4, RPLP0, RPS4X, RRAGD, RRAS, RTN3, RUBCNL, RUNX3, S100A11, S100A12, S100A8, S100A9, SAMD3, SAMSN1, SAP30, SBK1, SBNO2, SDCBP, SEMA4A, SH2D1A, SH3BP5L, SIGLEC5, SIPA1L1, SIPA1L2, SIRPB1, SKAP1, SKAP2, SLA, SLC11A1, SLC16A3, SLC22A4, SLC2A3, SLC31A2, SLC45A4, SLC49A4, SLC6A6, SLC9A8, SMAP2, SND1, SNRPD2, SNU13, SOD1, SORL1, SPI1, SPOCK2, SRPK1, SSR4, ST3GAL4, ST6GAL1, ST6GALNAC2, STARD7, STAT4, STK17B, STMN3, STX3, STXBP5, SULF2, SVIL, SYTL3, TARP, TBC1D14, TCN1, TGFBR3, TGM3, TLE3, TLE5, TLR2, TLR4, TLR5, TLR8, TM6SF1, TMCC3, TMED3, TMEM120A, TMX4, TNFAIP6, TNFRSF25, TNFSF13B, TPST1, TREM1, TREML2, TRIB1, TSEN34, TUBA4A, UBALD2, UCP2, ULK1, URI1, USP10, VAMP8, VASP, VMP1, VNN1, VNN2, WLS, XPO6, ZAP70, ZBTB16, ZDHHC18, ZNF281, ZNF428, ZNF438, ZNF467, ZNF683

Column: Data_Sheet_1.XLSX-Table_S3-Unnamed_7
Caption: adjusted p < 0.05, and detailed expression data with gene symbols are listed in **Supplementary Tables S1–S3**  Click here for additional data file
Genes (1098): ABCA1, ABCD2, ABHD18, ABHD5, ACAA2, ACADSB, ACP3, ACSL1, ACSL6, ADAM12, ADAM9, ADAMTS1, ADAMTS5, ADGRE2, ADGRE3, ADGRG3, ADIPOR1, ADM, ADORA3, ADRB2, AFG2A, AGFG2, AGO3, AGPAT5, AIF1, AKT3, ALDH1A1, ALDH2, ALDH5A1, ALPL, AMIGO1, AMIGO2, AMPD2, ANKEF1, ANKRD13C, ANKRD22, ANKRD46, ANPEP, ANXA3, AOAH, AOC3, APLP2, APOBEC3G, APPBP2, AQP9, AQR, ARAF, AREG, AREL1, ARFIP1, ARG1, ARHGAP24, ARHGAP26, ARHGAP29, ARHGEF40, ARHGEF7, ARL10, ARL5B, ARL6, ARMC1, ARPIN, ARRDC4, ARV1, ASAH1, ASF1A, ASGR2, ATAD1, ATF3, ATG2A, ATG3, ATG4C, ATG7, ATP10A, ATP2B4, ATP6V0C, ATP8B4, ATPAF1, ATXN1, AXL, B3GALT2, B3GNT5, BACH1, BBS9, BCAT1, BCDIN3D, BCL10, BCL2, BCL2A1, BCL2L13, BCL6, BEST1, BET1, BGN, BKGD, BLTP3B, BMPR1A, BMX, BPNT1, BRD3OS, BST1, BTBD19, BTG1, BTG3, BTLA, BTN3A2, C10orf143, C11orf24, C11orf96, C14orf119, C1GALT1C1, C5AR1, C9orf72, C9orf85, CA5B, CACNA2D3, CALCRL, CALD1, CAMTA1, CARD16, CASP8AP2, CAV2, CBLL1, CBR4, CBX5, CCDC127, CCL20, CCL4, CCN2, CCNG2, CCNL1, CCR2, CCR5, CCRL2, CD14, CD163, CD177, CD1D, CD2, CD300LF, CD33, CD36, CD55, CD83, CD93, CDA, CDADC1, CDC42, CDKN1A, CEBPB, CEBPD, CENPU, CEP104, CEP78, CEPT1, CETN3, CFD, CFH, CFLAR, CFP, CH25H, CHD6, CHI3L1, CHIC1, CHM, CHP1, CIRBP, CISH, CLEC12A, CLEC12B, CLEC1A, CLEC2D, CLEC4A, CLEC4D, CLEC4E, CLEC7A, CLIC5, CLMN, CLOCK, CLPX, CLU, CMTM2, CNIH4, CNOT6L, CNPY4, COA3, COG6, COL8A1, COLQ, COPB2, COTL1, COX11, COX4I1, COXFA4L3, CPD, CPPED1, CPVL, CR2, CREB5, CREG1, CREM, CRISPLD2, CRLS1, CRTAC1, CRTAM, CSF1R, CSF2RA, CSF2RB, CSF3R, CSNK1A1, CSNK1D, CSRNP1, CST3, CSTA, CSTF3, CTSS, CXCL1, CXCL16, CXCL2, CXCL3, CXCL8, CXCR1, CXCR2, CXCR4, CYBB, CYBRD1, CYP1B1, CYP2E1, CYP4F3, CYRIA, CYSTM1, DAB1, DAPK1, DAPK2, DCAF7, DCLRE1C, DCTN4, DDIT3, DDIT4, DDX3Y, DENND2D, DEPP1, DET1, DFFA, DFFB, DGAT2, DICER1, DIPK1A, DLG3, DMXL2, DNASE1, DNMBP, DOCK4, DOCK5, DOCK9, DPP8, DPY30, DRC2, DRC9, DSC2, DSEL, DUSP1, DUSP10, DUSP2, DUSP4, DUSP6, DUSP7, DYRK4, DYSF, EDN1, EEF1AKMT3, EFCAB7, EFEMP1, EGR1, EGR2, EGR3, EIF1, EIF1AY, EIF4E, EIF4G3, ELL2, ELOVL4, ELP2, EMSY, ENC1, ENOSF1, ENTPD1, EOMES, EPAS1, EPB41L3, EPC1, EPG5, EPPK1, ERCC6L2, EREG, ERGIC2, ERMN, ETF1, ETNK1, ETS2, ETV3, FAM110B, FAM171A1, FAM217B, FAM220A, FANCF, FAXDC2, FBLN5, FBN2, FBXL4, FBXW7, FCAR, FCER1G, FCGR1A, FCGR2A, FCGR2C, FCGR3B, FCGRT, FCN1, FFAR2, FGD4, FGL2, FGR, FN1, FNIP1, FOLR3, FOS, FOSB, FOSL2, FPR1, FPR2, FRA10AC1, FSTL1, FTH1, FUNDC1, FURIN, FZD7, G0S2, G3BP1, GAB1, GAB2, GABARAPL1, GABBR1, GABPB1, GADD45A, GADD45B, GAS7, GASK1B, GATAD2B, GBP3, GBP4, GCA, GCSAM, GDPD3, GEMIN5, GEMIN6, GEMIN8, GFOD1, GIMAP1, GIMAP4, GIMAP6, GIMAP7, GIMAP8, GIN1, GJA1, GJB6, GLG1, GLS, GLT1D1, GLUL, GMEB1, GMPS, GNA13, GNA15, GNB4, GPALPP1, GPANK1, GPCPD1, GPR82, GPR84, GPX3, GRN, GTF2E1, GTF2H1, GTF2H5, GUCY1A1, GZF1, GZMA, GZMB, GZMK, H2BC21, HAL, HAUS3, HBEGF, HCAR3, HCK, HDGFL3, HES1, HIGD1A, HIPK1, HIVEP1, HK3, HMG20A, HMOX1, HNMT, HNRNPR, HOPX, HPCAL4, HPF1, HSD11B1, HSD17B4, HTRA1, ICAM1, ICAM2, ICMT, ID1, IDI1, IDS, IER3, IER5, IFIH1, IFNGR1, IFRD1, IFT38, IFT54, IGFBP7, IGIP, IGSF6, IKBIP, IKZF3, IKZF5, IL13RA1, IL16, IL18, IL1A, IL1B, IL1R2, IL1RAP, IL1RN, IL22, IL23R, IL24, IL27RA, IL6ST, INPP4A, INTS7, IRAK2, IRAK3, IRF2, IRF6, IRS2, ISCA1, ISM1, ITCH, ITGAM, ITGAX, ITLN1, ITPRID2, ITPRIP, ITSN1, IVNS1ABP, JAG1, JDP2, JMJD6, JMY, JUN, JUNB, KBTBD2, KBTBD3, KBTBD7, KCNJ15, KCNJ2, KCTD12, KCTD15, KDM5D, KDM6B, KDM7A, KDSR, KIAA0040, KIF13A, KIF1B, KLF10, KLF11, KLF4, KLF9, KLHL15, KLHL36, KLHL6, KLHL7, KLRG1, KMT5B, KREMEN1, KYNU, LAMA2, LAMP2, LBH, LCLAT1, LCN2, LDLR, LEO1, LGALS2, LGALSL, LHFPL6, LIF, LILRA1, LILRA2, LILRA3, LILRA5, LILRB1, LILRB2, LILRB3, LIMA1, LIMCH1, LIN52, LIN7A, LMO2, LONRF1, LPAR3, LPAR5, LPCAT2, LRG1, LRIG2, LRRK2, LSM11, LTB, LTBP2, LY9, LY96, LYN, LYRM7, LYZ, MAFB, MAFF, MANSC1, MAP3K8, MAPK1IP1L, MARCKS, MARS2, MAX, MBLAC2, MBOAT2, MCEMP1, MCM9, MCTP1, MCTS1, MDFIC, MDM2, ME1, MED8, MEGF9, MESD, MEST, METRNL, METTL13, METTL14, MEX3C, MGAM, MGAT2, MGP, MICOS10, MID1, MINPP1, MLLT10, MME, MMP25, MMP9, MMRN2, MNDA, MORF4L2, MPEG1, MPHOSPH6, MPP1, MRPL35, MRPL42, MRPL47, MRPS30, MRPS31, MS4A6A, MS4A7, MSS51, MT1E, MTARC1, MTNAP1, MXD1, MYOF, N4BP2L1, NAA25, NAMPT, NAP1L5, NAPEPLD, NAPG, NBDY, NBN, NCALD, NCF2, NCR3, NDST1, NDUFA8, NDUFAF7, NEFL, NFAM1, NFIB, NFIL3, NFKB2, NFKBIA, NFKBID, NFKBIZ, NFYB, NHLRC2, NIF3L1, NLRP3, NME8, NMT2, NOCT, NOG, NPL, NR4A2, NR4A3, NRG1, NRGN, NRIP1, NT5E, NTPCR, NUDCD3, NUDT7, NUP42, NUP43, NUP58, NUP98, OAS2, ODF2L, OGN, OLR1, OMA1, OMD, OPA1, OPTN, ORC2, ORM1, ORMDL2, OSCAR, OSER1, OSGEPL1, OSGIN2, OSM, P2RX1, P2RY13, PADI2, PADI4, PANX2, PAQR8, PARP11, PATJ, PBRM1, PCDH17, PCMT1, PDE4B, PDE4D, PDE7A, PDGFC, PDK4, PDSS2, PDZD8, PECAM1, PELI1, PELI2, PFKFB3, PGD, PGM2L1, PHACTR1, PHAX, PHC2, PHF20, PHLDA1, PI3, PIAS2, PID1, PIGA, PIK3R1, PILRA, PIM3, PIN4, PITPNC1, PLA2G12A, PLA2G2C, PLA2G7, PLAU, PLAUR, PLBD1, PLEK, PLIN2, PLXDC2, PMAIP1, PNKD, PNO1, POLB, POLH, POLR1B, POLR3A, POP5, POSTN, POU6F1, PPARD, PPIF, PPP1R15A, PPP1R16B, PPP4R3B, PRAG1, PRDM1, PRDM2, PREPL, PRKACB, PROS1, PRPSAP2, PRR5L, PRRG4, PRRT3, PRSS35, PSMA5, PTAFR, PTCH1, PTGDR, PTGIS, PTGR3, PTGS1, PTGS2, PTP4A1, PTPN12, PTPN13, PTPN4, PTPN9, PTPRE, PTPRG, PTX3, PURA, PWWP2A, PYGL, PYGO2, PZP, QKI, QPCT, RAB20, RAB22A, RAB31, RAB32, RAB8B, RAD54B, RASGEF1B, RASGRP4, RASSF4, RBL1, RBM12B, RBM38, RBM47, RBM6, RBM8A, RBP7, RECK, REL, RELT, RGS1, RGS2, RHOB, RHOJ, RIGI, RILPL2, RIN2, RIPOR2, RIT1, RLF, RLN1, RNASE1, RNASE2, RNASEH2B, RNASEL, RNF103, RNF130, RNF14, RNF144B, RNF175, RNF19A, RNF213, RNMT, RORC, RPAP2, RPH3A, RPL31, RPL36A, RPS16, RPS4Y1, RSPH3, RTN1, RTP4, RUNX2, RYBP, S100A12, S100A8, S100A9, S100P, S1PR3, SAMD3, SAMSN1, SAT1, SATB1, SATB2, SBK1, SCAF11, SCARF1, SCD5, SCML1, SCYL3, SDC2, SDE2, SDR16C5, SEC14L1, SEC23IP, SEC62, SECTM1, SERPINA1, SERPINB1, SERPINB2, SERPINB8, SERPING1, SERPINI1, SESN3, SETX, SFN, SFXN2, SGK1, SGMS2, SH3TC1, SHQ1, SHTN1, SIGLEC5, SIK1, SIPA1L2, SIRPA, SIRPB1, SIRPB2, SIRPG, SKAP2, SKIL, SLAIN2, SLAMF1, SLAMF7, SLC11A1, SLC12A6, SLC15A3, SLC16A10, SLC22A4, SLC24A4, SLC25A37, SLC26A8, SLC2A3, SLC30A4, SLC30A5, SLC31A2, SLC35B3, SLC35F5, SLC3A1, SLC43A2, SLC49A4, SLC6A16, SLC6A6, SLC7A5, SLC7A6OS, SLC7A7, SLC8A1, SLPI, SMAD1, SMARCAD1, SMCHD1, SMKR1, SMPDL3A, SMYD4, SNAPC5, SNCA, SNN, SNX9, SOAT1, SOCS1, SOCS3, SORT1, SOS1, SOX13, SOX4, SP4, SPARC, SPARCL1, SPI1, SPIDR, SPIN3, SPON1, SPOP, SPTBN1, SRGN, SRSF1, SRSF5, SSH2, SSPN, ST3GAL5, ST3GAL6, ST6GAL1, ST8SIA1, ST8SIA4, STAB1, STAT3, STEAP4, STK17B, STN1, SULF1, SULF2, SYAP1, SYNRG, SYTL3, TAB3, TAGAP, TAMM41, TBC1D24, TBC1D31, TBC1D8, TBL2, TBXAS1, TCF7L2, TDRKH, TENT5C, TET2, TFEC, TFPI, TGFBR1, THAP2, THBD, THBS1, THEMIS, THNSL1, THYN1, TIA1, TIMP2, TIPE2, TLE1, TLE3, TLN1, TLR2, TLR4, TLR8, TM6SF1, TMCC3, TMEM169, TMEM176A, TMEM176B, TMEM200A, TMEM204, TMEM273, TMEM60, TMEM63A, TMEM68, TMOD2, TMPRSS3, TMTC1, TNF, TNFAIP2, TNFAIP3, TNFAIP6, TNFRSF10C, TNFRSF21, TNFSF13, TOB2, TOMM5, TOP6BL, TP53BP2, TP53INP2, TP53RK, TPBG, TPM3, TRAF3IP3, TRAF5, TREM1, TREML4, TRIB1, TRIM13, TRIM27, TRIM68, TRIP11, TRMT13, TRMT1L, TRNT1, TSC22D2, TSEN2, TSPAN16, TSPAN5, TTC16, TTC39B, TUBB2A, TUBB6, TULP2, TYROBP, TYSND1, TYW2, U2AF1, UBASH3A, UBE2D3, UBE2L3, UBR4, UQCC1, USP13, USP9X, USP9Y, UST, UTY, VCAN, VEGFA, VKORC1L1, VNN1, VNN2, VPS33A, VPS37A, VPS41, VPS45, VPS72, VPS8, VSIG1, VWF, WDCP, WDFY3, WIPF1, WLS, WTAP, YBX3, YME1L1, ZBTB10, ZBTB21, ZBTB3, ZBTB37, ZBTB44, ZCCHC4, ZCCHC7, ZEB2, ZFAND4, ZFAND5, ZFC3H1, ZFP3, ZFP36, ZFP82, ZFX, ZFY, ZHX2, ZKSCAN3, ZKSCAN7, ZMYM6, ZNF140, ZNF141, ZNF148, ZNF185, ZNF189, ZNF2, ZNF202, ZNF226, ZNF232, ZNF234, ZNF24, ZNF248, ZNF253, ZNF260, ZNF264, ZNF267, ZNF277, ZNF30, ZNF302, ZNF320, ZNF326, ZNF331, ZNF382, ZNF385A, ZNF397, ZNF404, ZNF419, ZNF420, ZNF544, ZNF550, ZNF559, ZNF573, ZNF578, ZNF585A, ZNF606, ZNF616, ZNF623, ZNF652, ZNF677, ZNF697, ZNF703, ZNF721, ZNF780A, ZNF785, ZNF786, ZNF792, ZNF91, ZSCAN12, ZSCAN2, ZSCAN32
